Paper: PMC12628859
Source: Rummagene, which extracts columns of genes from supplementary tables. Genes are given as human symbols even where the study used another organism, and not in the table's order.

Column: 12864_2025_Article_12235.nxml-Table_4-Position
Genes (21): ABCD2 ADGRL3 AQR CEP112 CEP55 DEPTOR DNAH6 DUS2 ELK3 FFAR4 HAL HAND1 OSTF1 PDZRN4 RBM20 SLC35F3 SUGCT THSD7A TMEM26 ZFHX4 ZP4

Column: 12864_2025_12235_MOESM1_ESM.docx-2-Gene
Genes (80): ABCD2 ACTC1 ADGRL3 AMDHD1 APOH AQR BBIP1 CCDC38 CDK17 CENPT CEP112 CEP55 CLIC5 COL14A1 DDX28 DEPTOR DNAH6 DPEP2 DPEP3 DSCC1 DUS2 EDC4 ELK3 ELMO1 ENPP4 ENPP5 ESRP2 FCGR1A FFAR4 FRA10AC1 GALNT10 GJD2 H2AC18 H2BC18 H3C13 H4C14 HAL HAND1 KCMF1 KIF21A LARP1 LCAT LTA4H MYOF NFATC3 NMRK1 NRN1L NTN4 NUTF2 OSTF1 PDCD4 PDE6C PDZRN4 PLA2G15 PRKCA PRMT7 PSKH1 PSMB10 RANBP10 RBM20 RBP4 RCAN2 RYR2 SAP30L SLC12A4 SLC35F3 SLC7A6 SLC7A6OS SMC3 SMPD3 SNRPF SUGCT TAF2 THAP11 THSD7A TMEM26 TMSB10 TSNAXIP1 ZNF770 ZP4
